Paper: PMC9854223
Source: Rummagene, which extracts columns of genes from supplementary tables. Genes are given as human symbols even where the study used another organism, and not in the table's order.

Column: 13148_2023_Article_1423.nxml--Unnamed_0
Caption: cells composing buffy coats from 170 (28 no-stenosis radiophenotype and 142 stenosis radiophenotype) of **3**  Methylation differences in the seven target genes between inflammatory cell typesEFNA2MonocyteT cellB cellBuffy coatENOSF1GLS2KNDC1MTNR1BPAX8-AS1TLDC1
Genes (6): MEAK7, EFNA2, GLS2, KNDC1, MTNR1B, ENOSF1

Column: 13148_2023_1423_MOESM1_ESM.docx-1-Gene_Name
Caption: in buffy coats from eight patients each with or without severe-stenosis radiophenotypes (Additional file **1**)  Additional file 1. Table S1. Clinical and laboratory risk factors in patients included in DREAM sequencing. Table S2. Eleven target genes located ± 1000 bp from the transcription start sites of specific genes. Table S3. Primer sequences for pyrosequencing of the 11 candidate target genes
Genes (9): ACVR1C, ADCK5, MTNR1B, EFNA2, KNDC1, PACSIN3, GLS2, ZNF7, ENOSF1

Column: 13148_2023_1423_MOESM1_ESM.docx-2-Gene
Genes (10): EFNA2, ZNF7, PACSIN3, MTNR1B, ADCK5, ACVR1C, KNDC1, MEAK7, ENOSF1, GLS2
